Paper: PMC12322213
Gene lists read by software from the paper's tables and supplementary files (Rummagene). Names were converted to human gene symbols, whatever the organism studied; row order is not kept.

Column: 12276_2025_Article_1442.nxml-Table_1-Gene
Genes (6): XPA CD81 ZEB1 PIGA HIBCH PGLS
